Source: Rummagene, which extracts columns of genes from supplementary tables. Genes are given as human symbols even where the study used another organism, and not in the table's order.

Genes (5): HSPA5, ATF6, ATF4, WFS1, DDIT3
Column: 10753_2025_2325_MOESM1_ESM.docx-0-Genes

Paper: PMC12722483
